Source: Rummagene, which extracts columns of genes from supplementary tables. Genes are given as human symbols even where the study used another organism, and not in the table's order.

Genes (13): E2F1, EP300, FANCD2, JUN, NFYA, NOTCH3, NOX4, OSM, PDGFB, PTEN, TIMP3, TOP1, TP53
Column: 10020_2022_520_MOESM5_ESM.xlsx-Additional_File_05a_Upstream-Unnamed_3
Caption: Pathway analyses were conducted via IPA [Content Version **5**]  Additional file 5. All results of IPA and GO analyses. AF5a. Complete list of predicted upstream regulators. Model 1 considers age at sampling and sex; model 2 considers age at sampling, sex, age at and year of first diagnosis, and tumor type (not used with data from cancer-free controls). Abbreviations: Gy = Gray, N0 = fibroblasts of cancer-free controls, N1 = fibroblasts of childhood-cancer survivors, N2+ = fibroblasts of childhood-cancer survivors with at least one second primary neoplasm, FDR = p-value adjusted for false discovery rate. AF5b. Complete list of all affected pathways. Model 1 considers age at sampling and sex; model 2 considers age at sampling, sex, age at and year of first diagnosis, and tumor type (not used with data from cancer-free controls). Abbreviations: Gy = Gray, N0 = fibroblasts of cancer-free controls, N1 = fibroblasts of childhood-cancer survivors, N2+ = fibroblasts of childhood-cancer survivors with at least one second primary neoplasm, FDR = p-value adjusted for false discovery rate. AF5c. Complete list of all predicted downstream diseases and biofunctions. Model 1 considers age at sampling and sex; model 2 considers age at sampling, sex, age at and year of first diagnosis, and tumor type (not used with data from cancer-free controls). Abbreviations: Gy = Gray, N0 = fibroblasts of cancer-free controls, N1 = fibroblasts of childhood-cancer survivors, N2+ = fibroblasts of childhood-cancer survivors with at least one second primary neoplasm, FDR = p-value adjusted for false discovery rate. rate. AF5d. Complete list of all molecular networks. Model 1 considers age at sampling and sex; model 2 considers age at sampling, sex, age at and year of first diagnosis, and tumor type (not used with data from cancer-free controls). Abbreviations: Gy = Gray, N0 = fibroblasts of cancer-free controls, N1 = fibroblasts of childhood-cancer survivors, N2+ = fibroblasts of childhood-cancer survivors with at least one second primary neoplasm. AF5e. Complete list of Gene Ontology (GO) terms for the top 50 genes (with regard to the p-value) from the gene expression models comparing the reaction to treatment based on phenotype, considering age at sampling and sex (model 1). Abbreviations: Gy = Gray, N0 = fibroblasts of cancer-free controls, N1 = fibroblasts of childhood-cancer survivors, N2+ = fibroblasts of childhood-cancer survivors with at least one second primary neoplasm, FDR = p-value adjusted for false discovery rate. AF5f. List of genes used as background for the Gene Ontology over-representation analysis

Genes (28): ADAMTS17, AGAP9, ALG9, BIN3, BTG2, CAMTA2, COBLL1, COL23A1, CTPS2, DUOXA1, EDARADD, HAS3, IP6K3, METTL13, MGAT4A, MYO18A, MYO7B, PATZ1, PDZD2, RIPK1, SESN2, SPDYE3, TFCP2, TNFRSF10A, TSEN54, ZNF2, ZNF226, ZNF598
Column: 10020_2022_Article_520.nxml--Unnamed_0
Caption: donor groups. Only one gene showed a differential reaction after exposure to LDIR: Comparing N**2**  Overview of genes for the analysis of interactions between the effect of the radiation dose and the donor groupFDR0.05 GrayCAMTA2PATZ1RIPK1SPDYE3ZNF226AGAP9PDZD2COL23A1ADNP-AS1ALG9CLUHP3DLEU2LOC101927630MYO7BTFCP2TIAF1LINC022572 GrayCOBLL1SESN2BIN3TNFRSF10AEEF1AKNMTMGAT4ACTPS2BTG2ZNF598IP6K3ADAMTS17DUOXA1EDARADDHAS3LOC100505622TSEN54ZNF2

Paper: PMC9450413
